Source: Rummagene, which extracts columns of genes from supplementary tables. Genes are given as human symbols even where the study used another organism, and not in the table's order.

Genes (15): MMP3, LTBP2, ADAMTSL4, CFB, VNN1, ATP5MK, IL6, CHI3L1, ADAMTS5, FLNB, LYZ, CCL20, LOX, LAMC1, CXCL6
Column: 41927_2020_Article_122.nxml--Gene
Caption: To obtain an unbiased global protein release profile from the IL-**1**  Proteins upregulated in the conditioned media of IL-17A [100 ng/ml] samples when compared to untreated (adjusted p-value < 0.05)CCL20SAA3CHI3L1CXCL6LTBP2ADAMTS5MMP3CFBADAMTSL4AGPLAMC1FLNBLOXVNN1IL6LYZ

Paper: PMC7216541
